Source: Rummagene, which extracts columns of genes from supplementary tables. Genes are given as human symbols even where the study used another organism, and not in the table's order.

Genes (10): ALDH2 CASP8 CHEK2 CP FLACC1 MSH2 MSH3 NAT1 PLCE1 RUNX1
Column: Table_3.docx-0-Gene_Symbol
Caption: MSH3, PLCE1,CHEK2, and NAT1 genes had r2 > 0.45, shown in Figure 2 and **Table S3**  Click here for additional data file

Paper: PMC6687768
